Gene lists read by software from the paper's tables and supplementary files (Rummagene). Names were converted to human gene symbols, whatever the organism studied; row order is not kept.

Genes (246): ABCC3 ACP5 ADAM12 ADAM19 ADAMTS12 ADAMTS6 AFAP1 AKR1C3 ALCAM ALPK2 AMOTL2 ANGPT1 ANTXR2 AOX1 AP1S2 APOE APOLD1 ARHGEF28 ARL4C ASAH1 ATP8B1 AXL BASP1 BCL2A1 BDNF BEST1 BIRC7 BMAL2 C10orf90 C12orf75 CA14 CABLES1 CAPN3 CAV1 CCBE1 CCDC80 CCL2 CCN1 CDH13 CDH2 CDK2 CEACAM1 CFH CHCHD10 CHCHD6 CITED2 CLMP CLU CNN2 COL12A1 COL13A1 COL1A1 COL5A1 COL6A1 COL6A2 COL8A1 CPA4 CPVL CRIM1 CSF1 CYP27A1 DCT DDAH1 DIPK1B DKK3 DPYD DSE EDIL3 EDNRB EGFR EHD2 EPHA2 EPHB2 ERBB3 ERRFI1 ESM1 EXT1 F3 FBN1 FCRLA FGF5 FHL1 FLNC FMN1 FSCN1 FZD2 GALNT3 GAS6 GAS7 GBP1 GBP3 GJB1 GLIPR1 GLIS3 GPM6B GPR137B GPR143 GPR176 GPR39 GYG2 HECW2 HEG1 HES6 HPS4 HRH1 IGFBP6 IGSF11 IGSF3 IGSF8 IL16 IL6R IRF1 IRF4 ITGA11 ITGA2 ITGA5 ITGA9 ITGB1 IVNS1ABP KCNMA1 KRT18 KRT8 LAMA1 LIFR LMO7 LONRF1 LOX LOXL2 LPAR1 LRIG1 LTBP1 LTBP2 LZTS1 MAP1B MBP MCF2L MFSD12 MICAL1 MICAL2 MITF MLANA MYEF2 MYLK NNMT NR4A1 NR4A3 NRG1 NRP1 NTM NTN4 OCA2 OSMR P2RX7 PAPPA PDE1C PDGFC PHACTR1 PIR PLAAT4 PLAU PLEKHH1 PLP1 PLPP3 PLXNC1 PMEL PODXL PRDM7 PTGFR PXDN RAB27A RAB27B RAC2 RAP1GAP RENBP RGS4 RIGI RIN2 RND3 RNF144A RRAGD RRAS RRAS2 RUNX3 SCARB1 SDC4 SEMA6A SERPINB7 SERPINE1 SGK1 SHTN1 SLC14A1 SLC16A6 SLC19A2 SLC1A4 SLC24A5 SLC38A1 SLC45A2 SLC7A5 SLC9A7 SLIT2 SMAGP SMURF2 SNCA SORT1 SOX10 SOX6 SOX9 SPEG SPOCK1 SQOR SRPX2 ST3GAL6 ST6GALNAC3 STC2 STK32A TBC1D16 TBC1D7 TCF4 TFPI TGFBI TGFBR2 TGM2 THSD4 TLE4 TMEM158 TMEM200A TNFAIP2 TNFRSF14 TPBG TPM1 TRIM2 TRIM63 TRPM1 TSPAN10 TSPAN5 TTYH2 TYR VCAN VEGFC VGLL3 WDR91 WNT5A WNT5B ZEB1 ZFYVE16 ZNF704
Column: 41467_2022_31510_MOESM15_ESM.xlsx-Figure_1a-Figure_1a_z-scored_expression_data; 41467_2022_31510_MOESM15_ESM.xlsx-Figure_S6a-Supplementary_Figure_6a_z-scored_expression_values; 41467_2022_31510_MOESM9_ESM.csv--Supplementary_Data_6_Multi-modal_regulation_summary_for_MEL_and_MES_genes
Caption: CNA, DNA methylation, protein levels, and miR and lncRNA expression (Supplementary Data 5 and **6**)  Supplementary Data 6

Genes (243): ABCC3 ACP5 ADAM12 ADAM19 ADAMTS12 ADAMTS6 AFAP1 AKR1C3 ALCAM ALPK2 AMOTL2 ANGPT1 ANTXR2 AOX1 AP1S2 APOE APOLD1 ARHGEF28 ARL4C ASAH1 ATP8B1 AXL BASP1 BCL2A1 BDNF BEST1 BIRC7 BMAL2 CA14 CABLES1 CAPN3 CAV1 CCBE1 CCDC80 CCL2 CCN1 CDH13 CDH2 CDK2 CEACAM1 CFH CHCHD10 CHCHD6 CITED2 CLMP CLU CNN2 COL12A1 COL13A1 COL1A1 COL5A1 COL6A1 COL6A2 COL8A1 CPA4 CPVL CRIM1 CSF1 CYP27A1 DCT DDAH1 DIPK1B DKK3 DPYD DSE EDIL3 EDNRB EGFR EHD2 EPHA2 EPHB2 ERBB3 ERRFI1 ESM1 EXT1 F3 FBN1 FCRLA FGF5 FHL1 FLNC FMN1 FSCN1 FZD2 GALNT3 GAS6 GAS7 GBP1 GBP3 GJB1 GLIPR1 GLIS3 GPM6B GPR137B GPR143 GPR176 GPR39 GYG2 HECW2 HEG1 HES6 HPS4 HRH1 IGFBP6 IGSF11 IGSF3 IGSF8 IL16 IL6R IRF1 IRF4 ITGA11 ITGA2 ITGA5 ITGA9 ITGB1 IVNS1ABP KCNMA1 KRT18 KRT8 LAMA1 LIFR LMO7 LONRF1 LOX LOXL2 LPAR1 LRIG1 LTBP1 LTBP2 LZTS1 MAP1B MBP MCF2L MICAL1 MICAL2 MITF MLANA MYEF2 MYLK NNMT NR4A1 NR4A3 NRG1 NRP1 NTM NTN4 OCA2 OSMR P2RX7 PAPPA PDE1C PDGFC PHACTR1 PIR PLAAT4 PLAU PLEKHH1 PLP1 PLPP3 PLXNC1 PMEL PODXL PRDM7 PTGFR PXDN RAB27A RAB27B RAC2 RAP1GAP RENBP RGS4 RIGI RIN2 RND3 RNF144A RRAGD RRAS RRAS2 RUNX3 SCARB1 SDC4 SEMA6A SERPINB7 SERPINE1 SGK1 SHTN1 SLC14A1 SLC16A6 SLC19A2 SLC1A4 SLC24A5 SLC38A1 SLC45A2 SLC7A5 SLC9A7 SLIT2 SMAGP SMURF2 SNCA SORT1 SOX10 SOX6 SOX9 SPEG SPOCK1 SQOR SRPX2 ST3GAL6 ST6GALNAC3 STC2 STK32A TBC1D16 TBC1D7 TCF4 TFPI TGFBI TGFBR2 TGM2 THSD4 TLE4 TMEM158 TMEM200A TNFAIP2 TNFRSF14 TPBG TPM1 TRIM2 TRIM63 TRPM1 TSPAN10 TSPAN5 TTYH2 TYR VCAN VEGFC VGLL3 WDR91 WNT5A WNT5B ZEB1 ZFYVE16 ZNF704
Column: 41467_2022_31510_MOESM15_ESM.xlsx-Figure_1b-Figure_1b_z-scored_expression_data; 41467_2022_31510_MOESM15_ESM.xlsx-Figure_7c-Figure_7c_z-scored_expression_values; 41467_2022_31510_MOESM15_ESM.xlsx-Figure_S3a-Supplementary_Figure_3a_z-scored_expression_values; 41467_2022_31510_MOESM9_ESM.csv--Unnamed_17
Caption: CNA, DNA methylation, protein levels, and miR and lncRNA expression (Supplementary Data 5 and **6**)  Supplementary Data 6

Genes (65): ADAMTS18 AKT1 AKT2 ARID1A ARID1B ARID2 ATM B2M BAP1 BCL2L12 BRAF CASP8 CBL CCND1 CDK4 CDKN2A CDKN2B CNOT9 CTNNB1 DCC DDX3X EPHA3 ERBB4 FBXO7 GNA11 GNAQ GRIN2A HLA-A HLA-B HLA-C IDH1 KDR KIT KRAS MAP2K1 MAP2K2 MAP3K5 MAP3K9 MDM2 MITF NF1 NOTCH1 NRAS PDGFRA PIK3CA PIK3R1 PPP6C PREX2 PTEN PTPN11 PTPRK RAC1 RAF1 RB1 SETD2 SF3B1 SNX31 SOS1 SOX10 SPRED1 TACC1 TERT TP53 TRRAP WHR1
Column: 41467_2022_31510_MOESM15_ESM.xlsx-Figure_3b-Unnamed_1

Genes (97): ACP5 AP1S2 APOE APOLD1 ASAH1 BCL2A1 BEST1 BIRC7 C10orf90 CA14 CABLES1 CAPN3 CDK2 CEACAM1 CHCHD10 CHCHD6 CPVL CYP27A1 DCT DIPK1B EDNRB ERBB3 FCRLA FMN1 GALNT3 GAS7 GJB1 GPM6B GPR137B GPR143 GYG2 HES6 HPS4 IGSF11 IGSF3 IGSF8 IL16 IL6R IRF4 ITGA9 IVNS1ABP LAMA1 LONRF1 LZTS1 MBP MCF2L MFSD12 MICAL1 MITF MLANA MYEF2 NR4A1 NR4A3 OCA2 P2RX7 PHACTR1 PIR PLEKHH1 PLP1 PLXNC1 PMEL PRDM7 RAB27A RAP1GAP RENBP RNF144A RRAGD RUNX3 SCARB1 SEMA6A SGK1 SHTN1 SLC16A6 SLC19A2 SLC1A4 SLC24A5 SLC45A2 SLC7A5 SNCA SORT1 SOX10 SOX6 ST3GAL6 ST6GALNAC3 STK32A TBC1D16 TBC1D7 TNFRSF14 TRIM2 TRIM63 TRPM1 TSPAN10 TTYH2 TYR WDR91 ZFYVE16 ZNF704
Column: 41467_2022_31510_MOESM15_ESM.xlsx-Figure_6a-Figure_6a_Directed_binary_associations_with_gene_expression_of_MEL_genes; 41467_2022_31510_MOESM5_ESM.csv--Supplementary_Data_2_List_of_cluster-defining_genes
Caption: and immune elements. In total, 68 cell lines derived from distinct metastatic tumors of 6**2**  Supplementary Data 2

Genes (149): ABCC3 ADAM12 ADAM19 ADAMTS12 ADAMTS6 AFAP1 AKR1C3 ALCAM ALPK2 AMOTL2 ANGPT1 ANTXR2 AOX1 ARHGEF28 ARL4C ATP8B1 AXL BASP1 BDNF BMAL2 C12orf75 CAV1 CCBE1 CCDC80 CCL2 CCN1 CDH13 CDH2 CFH CITED2 CLMP CLU CNN2 COL12A1 COL13A1 COL1A1 COL5A1 COL6A1 COL6A2 COL8A1 CPA4 CRIM1 CSF1 DDAH1 DKK3 DPYD DSE EDIL3 EGFR EHD2 EPHA2 EPHB2 ERRFI1 ESM1 EXT1 F3 FBN1 FGF5 FHL1 FLNC FSCN1 FZD2 GAS6 GBP1 GBP3 GLIPR1 GLIS3 GPR176 GPR39 HECW2 HEG1 HRH1 IGFBP6 IRF1 ITGA11 ITGA2 ITGA5 ITGB1 KCNMA1 KRT18 KRT8 LIFR LMO7 LOX LOXL2 LPAR1 LRIG1 LTBP1 LTBP2 MAP1B MICAL2 MYLK NNMT NRG1 NRP1 NTM NTN4 OSMR PAPPA PDE1C PDGFC PLAAT4 PLAU PLPP3 PODXL PTGFR PXDN RAB27B RAC2 RGS4 RIGI RIN2 RND3 RRAS RRAS2 SDC4 SERPINB7 SERPINE1 SLC14A1 SLC38A1 SLC9A7 SLIT2 SMAGP SMURF2 SOX9 SPEG SPOCK1 SQOR SRPX2 STC2 TCF4 TFPI TGFBI TGFBR2 TGM2 THSD4 TLE4 TMEM158 TMEM200A TNFAIP2 TPBG TPM1 TSPAN5 VCAN VEGFC VGLL3 WNT5A WNT5B ZEB1
Column: 41467_2022_31510_MOESM15_ESM.xlsx-Figure_6b-Figure_6b_Directed_binary_associations_with_gene_expression_of_MES_genes; 41467_2022_31510_MOESM5_ESM.csv--Unnamed_1
Caption: and immune elements. In total, 68 cell lines derived from distinct metastatic tumors of 6**2**  Supplementary Data 2

Genes (1492): A2M ABCA1 ABCA5 ABCB4 ABCB5 ABCC2 ABCD1 ABHD17C ABHD2 ABLIM3 ACAT2 ACP5 ACP6 ACSL1 ACSL3 ACSS1 ADAM12 ADAM19 ADAM23 ADAM9 ADAMTS1 ADAMTS17 ADAMTS9 ADCY1 ADGRG1 ADGRG6 ADGRL2 ADM AEBP1 AFAP1 AFAP1L2 AFF3 AGRN AHNAK AHNAK2 AHR AIF1L AK4 AK5 AKAP12 AKAP6 AKR1C3 AKR1E2 ALCAM ALDH1A1 ALDH1A3 ALDH1L2 ALDOC ALX1 AMOT AMOTL2 ANGPT1 ANGPTL2 ANGPTL4 ANKH ANKRD44 ANKS1A ANO4 ANTXR1 ANTXR2 ANXA1 ANXA6 AP1S2 APBA2 APBB2 APLP2 APOBEC3G APOC1 APOD APOE APOL1 APOLD1 ARHGAP22 ARHGAP24 ARHGAP29 ARHGAP4 ARHGEF17 ARHGEF3 ARHGEF6 ARL4C ARMCX1 ARMCX2 ARNT2 ARRB1 ARRDC3 ARSG ARSJ ASAH1 ASB2 ASB9 ASNS ASPH ASPNAT ATF7IP2 ATOH8 ATOX1 ATP10A ATP10B ATP10D ATP11A ATP1A1 ATP1B1 ATP2B1 ATP6V0E2 ATP9A ATRNL1 AURKB AUTS2 AVPI1 AXL AZGP1 B2M B3GALNT1 B4GALNT3 B4GALNT4 B4GALT1 B4GALT6 BAALC BACE1 BACE2 BACH1 BAG2 BAIAP2L1 BAIAP2L2 BAMBI BCAN BCAS3 BCHE BCL2A1 BDH1 BEST1 BEX4 BHLHE41 BICC1 BIN1 BIN3 BIRC7 BLID BLM BMAL2 BMERB1 BMF BMP8B BMPR1B BOK BST1 BST2 BUB1B C10orf90 C11orf96 C12orf75 C14orf132 C1QTNF1 C1R C1S C1orf115 C1orf21 C2CD2 CA14 CA8 CABLES1 CACNA2D1 CADM1 CADM4 CADPS CADPS2 CALU CAMK1 CAMK2D CAMK4 CAP2 CAPG CAPN2 CAPN3 CAPN5 CARD16 CASP1 CAV1 CAVIN1 CAVIN3 CBLB CBS CCDC144A CCDC80 CCDC9B CCL2 CCL28 CCN1 CCN2 CCND1 CCNJL CD151 CD200 CD40 CD44 CD68 CD74 CD82 CD9 CD99 CDC20 CDC42EP1 CDC42EP5 CDC45 CDC50A CDCA5 CDCA7 CDCA7L CDH13 CDH19 CDH2 CDK14 CDK2 CDK5R1 CDKN1A CDKN2A CDKN2B CEACAM1 CELF2 CELSR1 CEMIP CEMIP2 CENPI CENPM CERKL CERS1 CERS4 CFAP20DC CFI CGREF1 CHCHD10 CHCHD6 CHL1 CHML CHN2 CHST11 CHST6 CHTF18 CIT CITED1 CITED2 CKAP4 CKB CKS2 CLCN5 CLCN7 CLEC11A CLEC2B CLIC4 CLMP CLN6 CLSTN3 CLU CMTM7 CNIH3 CNN2 CNRIP1 CNTN1 CNTNAP3 CNTNAP3B COL12A1 COL14A1 COL15A1 COL16A1 COL18A1 COL19A1 COL1A2 COL27A1 COL4A1 COL4A2 COL4A5 COL5A2 COL5A3 COL6A1 COL6A2 COL7A1 COL8A1 COL9A3 COPZ2 CORO2B COTL1 CPED1 CPM CPN1 CPNE7 CPQ CPS1 CPT1A CPVL CRACR2A CRIM1 CRISPLD1 CRYAB CRYL1 CSAG1 CSF1 CSGALNACT1 CSPG4 CSRP1 CSRP2 CTHRC1 CTSB CTSD CTSH CTSK CTSL CTSS CTTNBP2 CXCL1 CXCL8 CXXC5 CYB5R2 CYBA CYBRD1 CYFIP2 CYGB CYLD CYP27A1 CYP7B1 CYTH3 CYTL1 DAAM2 DAB2 DAG1 DAPK1 DBNDD1 DBNDD2 DCBLD2 DCLK1 DCT DDB2 DDR1 DDR2 DDT DDX60 DEPDC1 DEPP1 DGKA DGKI DHRS3 DIPK1B DKK1 DKK3 DLC1 DLGAP1 DLL3 DMKN DNAJA4 DNAJB4 DNAJC22 DNER DOCK10 DOCK4 DOCK5 DOK4 DPYD DPYSL2 DPYSL3 DPYSL4 DSG2 DSP DSTYK DTNA DUSP10 DUSP4 DZIP1 EBP ECE1 ECHDC2 ECM1 EDA2R EDIL3 EDNRB EEF1A2 EFEMP2 EFNA1 EFR3B EGF EGFL7 EGFL8 EGLN3 EHD2 EHD3 ELF4 ELL2 ELOVL2 EMILIN2 EML1 EMP1 ENC1 ENG ENO2 ENPP1 ENPP2 EPAS1 EPB41L2 EPB41L3 EPDR1 EPHA2 EPHA3 EPHA4 EPHB3 EPHX1 ERAP2 ERBB3 ERRFI1 ESRP1 ETFB ETS1 ETV1 ETV4 ETV5 EVA1A EVI2A EXT1 EXTL1 EYA1 EYA4 F11R F2R FABP5 FABP7 FADS1 FADS2 FADS3 FAHD2B FAM107B FAM111B FAM114A1 FAM167B FAM171A1 FAM174B FAM20A FAM20C FAM78B FAM81A FANCA FANCI FAP FARP2 FAS FAT1 FAXC FBLN1 FBLN5 FBN1 FBXL7 FCGR2A FCGRT FCRLA FES FEZ1 FGF12 FGF13 FGF2 FGFBP2 FGFR1 FGFRL1 FHL1 FHL2 FHOD3 FKBP10 FKBP7 FLNB FLNC FLRT2 FLRT3 FMN1 FMN2 FMNL2 FN1 FNDC3B FOS FOSL2 FREM2 FRMD4B FRMD6 FSCN1 FST FSTL1 FTH1 FTL FUOM FXYD3 FXYD5 FYN FZD1 FZD8 GAB2 GABRA3 GAD1 GALC GALNT18 GALNT3 GALNT7 GAS2L3 GAS6 GAS7 GASK1B GBE1 GBP1 GBP2 GBP3 GCNT2 GDF11 GDF15 GDNF GDPD5 GEM GFPT2 GJA3 GJB1 GK GLB1L GLB1L2 GLDC GLIPR1 GLRB GLRX GLUD2 GLUL GMPR GNAO1 GNG11 GNG2 GOLGA7B GOLGA8A GPAT3 GPAT4 GPC1 GPC4 GPC6 GPM6B GPR137B GPR143 GPR155 GPR161 GPR176 GPR19 GPRC5A GPRC5B GPSM3 GPX7 GPX8 GRAMD2B GRAMD4 GREB1 GRIK2 GSN GSTM3 GSTO1 GSTP1 GSTT1 GTSE1 GULP1 GXYLT2 GYG2 GYPC H1-0 H1-1 H1-2 H1-3 H1-4 H1-5 H2AC11 H2AC13 H2AC19 H2AC25 H2AC7 H2AJ H2BC11 H2BC13 H2BC26 H2BC5 H3C12 H3C13 H3C14 H3C15 H3C4 H4C2 H4C3 H4C6 HACD1 HAPLN3 HAS2 HDAC7 HDAC9 HEG1 HERC3 HERC5 HERC6 HES6 HEY1 HIPK2 HIVEP3 HLA-A HLA-B HLA-C HLA-DMA HLA-DMB HLA-DPA1 HLA-DPB1 HLA-DQB1 HLA-DRA HLA-DRB1 HLA-DRB5 HLA-F HMCN1 HMG20B HMGA1 HMOX1 HNMT HOXB2 HOXC10 HPCAL1 HPS4 HR HSD3B7 HSF4 HSPA12A HSPA1A HSPA2 HSPA4L HSPB8 HSPG2 HTRA1 ICA1 ICAM1 ID1 ID2 ID3 ID4 IER3 IFI27 IFI44 IFI6 IFIT1 IFIT3 IFITM1 IFITM2 IFITM3 IFT81 IGF1R IGFBP2 IGFBP3 IGFBP4 IGFBP5 IGFBP6 IGFBP7 IGSF11 IGSF3 IGSF8 IHO1 IL12RB2 IL16 IL17D IL1B IL1R1 IL1RAP IL27RA IL4R IL6R IMMP2L INHBA INPP4B INPP5F INSIG1 IRF4 ISG15 ISG20 ISYNA1 ITGA1 ITGA10 ITGA2 ITGA3 ITGA4 ITGA5 ITGA6 ITGA7 ITGA9 ITGB1 ITGB3 ITGB5 ITGB8 ITIH5 ITM2B ITPKB ITPR3 ITPRIP ITPRIPL1 IVNS1ABP JAG1 JAM3 JUN KALRN KANK1 KANK2 KAT2B KCNAB2 KCNMA1 KCNN4 KCNQ5 KCNS3 KDELR3 KHDRBS3 KIF13A KIF23 KIT KITLG KLF4 KRCC1 KREMEN1 KRT18 KRT8 L1CAM LAMA1 LAMA4 LAMA5 LAMB1 LAMB3 LARP6 LBH LDLRAD4 LEF1 LFNG LGALS3 LGR4 LIF LIFR LIMCH1 LIMD1 LIMD2 LMCD1 LMO7 LMTK1 LONRF1 LONRF2 LONRF3 LOX LOXL2 LOXL3 LOXL4 LPAR1 LPXN LRATD2 LRIG1 LRMDA LRP1 LRP11 LRP3 LRP4 LRP5 LRRK2 LSAMP LTBP1 LTBP2 LTBP3 LUM LXN LY96 LYN LYPD1 LYSET LYST LZTS1 MAD1L1 MAFF MAGEA12 MAGEA2B MAGEA3 MAGEA6 MAGEC2 MAGED4 MAGED4B MAGI1 MANEAL MAP1A MAP1B MAP1LC3A MAP2 MAPK12 MATN2 MBP MCAM MCC MCF2L MCM2 MCM5 MCM7 MCOLN3 MCTP1 MCTP2 MDGA1 MDGA2 MDK MDM2 ME1 MEF2C MEGF10 MEIS3 MELTF MERTK MET METRN METRNL MFAP2 MFGE8 MFSD12 MFSD2A MFSD6 MGAT5B MGLL MGP MGST1 MIA MICA MICAL1 MICAL2 MICALL2 MICU3 MIMS1 MITF MLANA MLPH MME MMP1 MMP14 MMP15 MMP16 MMP17 MMP2 MMP8 MOCOS MOK MOXD1 MPZ MR1 MRC2 MREG MRPS6 MSC MSMO1 MT1X MT2A MTCL1 MTFP1 MTSS1 MTURN MTUS1 MVP MX1 MX2 MXI1 MYBL2 MYC MYEF2 MYEOV MYH10 MYH14 MYH9 MYL9 MYLK MYO10 MYO1D MYO5A MYOF NAAA NABP1 NAMPT NAV1 NAV2 NBL1 NCALD NCAM1 NCAM2 NCEH1 NCKAP5 NDN NDRG1 NECTIN3 NEDD4L NEDD9 NES NFASC NFATC2 NFATC4 NFIB NFIX NFKBIZ NGFR NHSL1 NIBAN1 NID1 NINJ1 NKAIN4 NLGN1 NNMT NOL4L NPDC1 NPIPB15 NPL NPR2 NPTXR NQO1 NR2F2 NR4A1 NR4A3 NRCAM NREP NRN1 NRP1 NRP2 NRROS NRXN3 NSG1 NT5E NTM NTN4 NUCB2 NUP210 NUPR1 OAF OAS1 OAS2 OAS3 OCA2 OLFML2A OLFML3 OPLAH OPTN OSBPL10 OSMR OSTM1 OXCT1 P2RX7 P3H2 P3H3 P4HTM PAG1 PALM2AKAP2 PAM PAPSS2 PARP9 PAX8 PCDH1 PCDH7 PCDH9 PCDHGC3 PCK2 PCLO PCNX2 PCOLCE PCOLCE2 PCSK6 PDE10A PDE1C PDE3B PDE4B PDE4D PDGFA PDGFC PDGFD PDK3 PDK4 PDLIM1 PDLIM3 PDLIM4 PDLIM7 PDP1 PDZD4 PEG10 PFKFB4 PGF PHACTR1 PHACTR2 PHETA2 PHF11 PHGDH PHKA1 PHLDA2 PHLDA3 PHLDB2 PHLPP1 PI15 PIEZO2 PIK3CD PIK3R3 PIR PITPNC1 PKDCC PKIG PKMYT1 PKNOX2 PLA1A PLA2G4A PLA2G6 PLAG1 PLAT PLAUR PLCB1 PLCB4 PLCXD1 PLEC PLEKHA4 PLEKHA5 PLEKHB1 PLEKHG3 PLEKHG4 PLEKHH1 PLIN2 PLK2 PLOD2 PLP1 PLPP2 PLPP3 PLPP4 PLSCR1 PLTP PLXNA2 PLXNB3 PLXNC1 PLXND1 PMAIP1 PMEL PMEPA1 PMP22 PNMA8A PNPLA3 PODXL POLD1 PPARGC1A PPIC PPM1H PPM1K PPP1R9A PPP3CA PRAME PRDM7 PREX1 PRICKLE2 PRKCA PRKCH PRKCZ PRNP PROCR PRRX1 PRSS23 PRTG PRUNE2 PSAT1 PSD3 PSEN2 PSMB9 PTCHD4 PTGES PTGS2 PTK7 PTP4A3 PTPRE PTPRF PTPRJ PTPRK PTPRU PTPRZ1 PTTG1 PXDN PYCARD PYGB PYGL PYROXD2 QPCT QPRT RAB11FIP4 RAB17 RAB27A RAB31 RAB32 RAB38 RAB6B RAC2 RAC3 RANBP1 RAP1GAP RAP1GAP2 RARB RBMS3 RCAN1 RCN1 RCN3 RENBP RETREG1 RFLNB RFTN1 RGL3 RGS1 RGS10 RGS12 RGS2 RGS20 RGS3 RHOBTB3 RHPN1 RIGI RIN1 RIN2 RIPK4 RIPOR2 RLBP1 RND3 RNF125 RNF128 RNF144B RNF150 RNF24 ROBO1 ROPN1 ROPN1B ROR1 RORA RPL22L1 RPL26 RPP25 RPS14 RPS28 RPS6 RPS6KA2 RPS6KA5 RPS6KL1 RRAGD RRAS RRAS2 RRM2 RTN4R RUNX3 RXRG S100A1 S100A16 S100A3 S100A4 S100A6 S100B SACK1H SAMD9L SAT1 SATB1 SCARB1 SCCPDH SCD SCG2 SCRN1 SDC1 SDC2 SDC3 SDC4 SDCBP SDF2L1 SEC11C SEC24D SECTM1 SEL1L3 SELENBP1 SELENOM SEMA3A SEMA3B SEMA3C SEMA3D SEMA4C SEMA5A SEMA6A SEMA6D SEMA7A SERINC5 SERPINA3 SERPINB2 SERPINB8 SERPINE1 SERPINE2 SERPINF1 SERPINH1 SERTAD4 SESN3 SETDB2 SEZ6L2 SFRP1 SGCD SGK1 SH2B3 SH2D4A SH3BGRL3 SH3BP5 SH3D19 SH3TC1 SH3TC2 SHC2 SHC4 SHISA2 SHROOM2 SHTN1 SIGIRR SIPA1L1 SIPA1L2 SIRPA SIRPB1 SLAIN1 SLAMF9 SLC12A7 SLC15A3 SLC16A3 SLC16A4 SLC16A6 SLC16A7 SLC18B1 SLC19A2 SLC1A3 SLC1A4 SLC20A1 SLC22A17 SLC24A5 SLC25A37 SLC26A2 SLC27A3 SLC29A1 SLC2A1 SLC2A10 SLC2A11 SLC2A3 SLC35F1 SLC35F2 SLC37A1 SLC37A2 SLC38A1 SLC39A14 SLC43A3 SLC45A2 SLC48A1 SLC5A3 SLC67A1 SLC6A15 SLC6A17 SLC6A9 SLC7A11 SLC7A2 SLC7A5 SLC7A8 SLC9A7 SLCO4A1 SLFN11 SLFN5 SMAD3 SMAGP SMC4 SMPD1 SMPD2 SMTN SMURF2 SNAI2 SNCA SNED1 SNTB1 SNX10 SOAT1 SOCS3 SOD2 SORBS1 SORBS2 SORBS3 SORCS1 SORD SORL1 SORT1 SOX10 SOX13 SOX5 SOX6 SOX8 SPARC SPATA13 SPEG SPESP1 SPHK1 SPOCD1 SPOCK1 SPON2 SPP1 SPRY1 SPRY2 SPRY4 SPTBN2 SQOR SRGN SRPX SRPX2 SSUH2 ST3GAL1 ST3GAL4 ST3GAL6 ST6GAL1 ST6GALNAC2 ST6GALNAC3 ST8SIA1 STAT5A STC1 STC2 STEAP1 STEAP1B STEAP3 STING1 STK26 STK32A STK32B STMN3 STOM STX1A STXBP1 STXBP2 STXBP6 SULF2 SUSD1 SUSD5 SV2A SVIL SYNC SYNE1 SYNE3 SYNGR1 SYNM SYT11 SYTL2 SYTL4 TAMALIN TAP1 TAX1BP3 TBC1D16 TBC1D7 TBX18 TBX2 TBX3 TEKTIP1 TENM3 TENT5A TESK2 TF TFAP2A TFAP2C TFPI TFPI2 TFRC TGFA TGFB1 TGFBI TGFBR2 TGM2 THBS1 THBS2 THBS3 THEM4 THEM6 THEMIS2 THNSL2 TIAM1 TIMM50 TIMP1 TIMP3 TINAGL1 TIPARP TK1 TK2 TLE4 TLNRD1 TLR4 TM4SF1 TM7SF2 TMC6 TMCC2 TMEM132A TMEM158 TMEM171 TMEM229B TMEM255A TMEM97 TMEM98 TMSB4X TMTC1 TMTC2 TMX4 TNC TNFAIP2 TNFAIP3 TNFRSF12A TNFRSF14 TNFRSF19 TNFRSF1A TNFRSF21 TNIK TNNT1 TNS1 TNS3 TP53INP1 TP53TG3D TPBG TPCN2 TPD52L1 TPM1 TPM2 TPP1 TPPP TPT1 TRAM2 TRANK1 TRIB1 TRIB2 TRIM2 TRIM47 TRIM51 TRIM63 TRIM9 TRIO TRIP13 TRPM8 TRPS1 TRPV2 TRPV4 TSC22D1 TSC22D3 TSHZ3 TSPAN10 TSPAN13 TSPAN33 TSPAN5 TSPAN7 TTYH2 TTYH3 TUB TUBB2B TUBB3 TUBB4A TYMP TYR TYRO3 TYRP1 UACA UBA7 UBE2L6 UBL3 UCHL1 UCN2 UGCG UGT8 UPP1 USP53 UTRN VAMP5 VAMP8 VASH1 VASN VCAN VCL VDR VEGFA VEPH1 VGF VOPP1 VWA1 WARS1 WDR91 WIPF1 WIPI1 WNT5A WWTR1 XAF1 XYLT1 ZBTB20 ZC3H13 ZDHHC11 ZDHHC2 ZEB1 ZFHX4 ZFP36L1 ZFYVE16 ZIC1 ZMAT3 ZMYND8 ZNF106 ZNF320 ZNF439 ZNF521 ZNF677 ZNF697 ZNF704 ZNF737 ZSCAN18 ZYX
Column: 41467_2022_31510_MOESM15_ESM.xlsx-Figure_S1a-c-Supplementary_Figure_1a-c

Genes (60): ADAMTS18 AKT1 AKT2 AKT3 ARID1A ARID1B ARID2 ATM BAP1 BCL2L12 BRAF CASP8 CBL CCND1 CDK4 CDKN2A CDKN2B CNOT9 CTNNB1 DCC DDX3X EPHA3 ERBB4 GNA11 GNAQ GRIN2A HLA-A HLA-B HLA-C IDH1 KDR KIT KRAS MAP3K5 MAP3K9 MDM2 MITF NF1 NOTCH1 NRAS PDGFRA PPP6C PREX2 PTEN PTPN11 PTPRK RAC1 RAF1 RASA2 RB1 SETD2 SF3B1 SOS1 SOX10 SPRED1 TACC1 TERT TP53 TRRAP WHR1
Column: 41467_2022_31510_MOESM15_ESM.xlsx-Figure_S5-Unnamed_1

Genes (78): AIF1L ARHGEF6 ART3 B4GALT6 BFSP1 CADM3 CADM4 CDC42EP5 CFI CLMN COL22A1 COL9A3 DNAH9 EPHB3 FAM78B FGFBP2 FHDC1 FLRT3 FLT1 FREM2 GAS7 GDNF GNG2 GPC4 GRIK2 HLA-DRA ID4 INPP5F ITIH6 JPH1 KALRN KAT2B KHDRBS3 KIF13A LAMA4 LGI4 LOXL3 MGP MMP15 MMP16 NFATC2 PGAP1 PGCKA1 PLEKHB1 PPP2R2B PRIMA1 PRKAR2B PTPRZ1 RETREG1 RFTN2 RNASE1 SEMA3E SERPINA3 SERPINE2 SHROOM4 SLC26A2 SLC35F1 SLC5A3 SNRPB2 SNTB1 SORCS1 SPATA13 SPRY2 SPRY4 ST6GAL1 STK32B SVIL SYNM TAMALIN TMEM229B TMTC2 TNFRSF19 TRIM51 TRIM9 TRPM3 TRPM8 UGT8 WWTR1
Column: 41467_2022_31510_MOESM5_ESM.csv--Unnamed_2
Caption: and immune elements. In total, 68 cell lines derived from distinct metastatic tumors of 6**2**  Supplementary Data 2

Genes (6): FOSL2 KCNAB2 PIK3CD PLEKHA5 SLC16A6 ZNF703
Column: 41467_2022_31510_MOESM5_ESM.csv--Unnamed_3
Caption: and immune elements. In total, 68 cell lines derived from distinct metastatic tumors of 6**2**  Supplementary Data 2

Genes (244): ABCC3 ACP5 ADAM12 ADAM19 ADAMTS12 ADAMTS6 AFAP1 AKR1C3 ALCAM ALPK2 AMOTL2 ANGPT1 ANTXR2 AOX1 AP1S2 APOE APOLD1 ARHGEF28 ARL4C ASAH1 ATP8B1 AXL BASP1 BCL2A1 BDNF BEST1 BIRC7 BMAL2 CA14 CABLES1 CAPN3 CAV1 CCBE1 CCDC80 CCL2 CCN1 CDH13 CDH2 CDK2 CEACAM1 CFH CHCHD10 CHCHD6 CITED2 CLMP CLU CNN2 COL12A1 COL13A1 COL1A1 COL5A1 COL6A1 COL6A2 COL8A1 CPA4 CPVL CRIM1 CSF1 CYP27A1 DCT DDAH1 DIPK1B DKK3 DPYD DSE EDIL3 EDNRB EGFR EHD2 EPHA2 EPHB2 ERBB3 ERRFI1 ESM1 EXT1 F3 FBN1 FCRLA FGF5 FHL1 FLNC FMN1 FSCN1 FZD2 GALNT3 GAS6 GAS7 GBP1 GBP3 GJB1 GLIPR1 GLIS3 GPM6B GPR137B GPR143 GPR176 GPR39 GYG2 HECW2 HEG1 HES6 HPS4 HRH1 IGFBP6 IGSF11 IGSF3 IGSF8 IL16 IL6R IRF1 IRF4 ITGA11 ITGA2 ITGA5 ITGA9 ITGB1 IVNS1ABP KCNMA1 KRT18 KRT8 LAMA1 LIFR LMO7 LONRF1 LOX LOXL2 LPAR1 LRIG1 LTBP1 LTBP2 LZTS1 MAP1B MBP MCF2L MFSD12 MICAL1 MICAL2 MITF MLANA MYEF2 MYLK NNMT NR4A1 NR4A3 NRG1 NRP1 NTM NTN4 OCA2 OSMR P2RX7 PAPPA PDE1C PDGFC PHACTR1 PIR PLAAT4 PLAU PLEKHH1 PLP1 PLPP3 PLXNC1 PMEL PODXL PRDM7 PTGFR PXDN RAB27A RAB27B RAC2 RAP1GAP RENBP RGS4 RIGI RIN2 RND3 RNF144A RRAGD RRAS RRAS2 RUNX3 SCARB1 SDC4 SEMA6A SERPINB7 SERPINE1 SGK1 SHTN1 SLC14A1 SLC16A6 SLC19A2 SLC1A4 SLC24A5 SLC38A1 SLC45A2 SLC7A5 SLC9A7 SLIT2 SMAGP SMURF2 SNCA SORT1 SOX10 SOX6 SOX9 SPEG SPOCK1 SQOR SRPX2 ST3GAL6 ST6GALNAC3 STC2 STK32A TBC1D16 TBC1D7 TCF4 TFPI TGFBI TGFBR2 TGM2 THSD4 TLE4 TMEM158 TMEM200A TNFAIP2 TNFRSF14 TPBG TPM1 TRIM2 TRIM63 TRPM1 TSPAN10 TSPAN5 TTYH2 TYR VCAN VEGFC VGLL3 WDR91 WNT5A WNT5B ZEB1 ZFYVE16 ZNF704
Column: 41467_2022_31510_MOESM9_ESM.csv--Unnamed_7; 41467_2022_31510_MOESM9_ESM.csv--Unnamed_11
Caption: CNA, DNA methylation, protein levels, and miR and lncRNA expression (Supplementary Data 5 and **6**)  Supplementary Data 6

Genes (240): ABCC3 ACP5 ADAM12 ADAM19 ADAMTS12 ADAMTS6 AFAP1 AKR1C3 ALCAM ALPK2 AMOTL2 ANGPT1 ANTXR2 AOX1 AP1S2 APOE APOLD1 ARHGEF28 ARL4C ASAH1 ATP8B1 AXL BASP1 BCL2A1 BDNF BEST1 BIRC7 BMAL2 CA14 CABLES1 CAPN3 CAV1 CCBE1 CCDC80 CCL2 CCN1 CDH13 CDH2 CDK2 CEACAM1 CFH CHCHD10 CHCHD6 CITED2 CLMP CLU CNN2 COL12A1 COL13A1 COL1A1 COL5A1 COL6A1 COL6A2 COL8A1 CPA4 CPVL CRIM1 CSF1 CYP27A1 DCT DDAH1 DIPK1B DKK3 DPYD DSE EDIL3 EDNRB EGFR EHD2 EPHA2 EPHB2 ERBB3 ERRFI1 ESM1 EXT1 F3 FBN1 FCRLA FGF5 FHL1 FLNC FMN1 FSCN1 FZD2 GALNT3 GAS6 GAS7 GBP1 GBP3 GJB1 GLIPR1 GLIS3 GPM6B GPR137B GPR143 GPR176 GPR39 HECW2 HEG1 HES6 HPS4 HRH1 IGFBP6 IGSF11 IGSF3 IGSF8 IL16 IL6R IRF1 ITGA11 ITGA2 ITGA5 ITGA9 ITGB1 IVNS1ABP KCNMA1 KRT18 KRT8 LAMA1 LIFR LMO7 LONRF1 LOX LOXL2 LPAR1 LRIG1 LTBP1 LTBP2 LZTS1 MAP1B MBP MCF2L MFSD12 MICAL1 MICAL2 MITF MLANA MYEF2 MYLK NNMT NR4A1 NR4A3 NRG1 NRP1 NTM NTN4 OCA2 OSMR P2RX7 PAPPA PDE1C PDGFC PHACTR1 PIR PLAAT4 PLAU PLEKHH1 PLP1 PLPP3 PLXNC1 PMEL PODXL PTGFR PXDN RAB27A RAB27B RAC2 RAP1GAP RENBP RGS4 RIGI RIN2 RND3 RNF144A RRAGD RRAS RRAS2 RUNX3 SCARB1 SDC4 SEMA6A SERPINB7 SERPINE1 SGK1 SHTN1 SLC14A1 SLC16A6 SLC19A2 SLC1A4 SLC24A5 SLC38A1 SLC45A2 SLC7A5 SLC9A7 SLIT2 SMAGP SMURF2 SNCA SORT1 SOX10 SOX6 SOX9 SPEG SPOCK1 SQOR SRPX2 ST3GAL6 ST6GALNAC3 STC2 STK32A TBC1D16 TBC1D7 TCF4 TFPI TGFBI TGFBR2 TGM2 THSD4 TLE4 TMEM158 TMEM200A TNFAIP2 TPBG TPM1 TRIM2 TRIM63 TRPM1 TSPAN10 TSPAN5 TTYH2 TYR VCAN VEGFC VGLL3 WDR91 WNT5A WNT5B ZEB1 ZFYVE16 ZNF704
Column: 41467_2022_31510_MOESM9_ESM.csv--Unnamed_18
Caption: CNA, DNA methylation, protein levels, and miR and lncRNA expression (Supplementary Data 5 and **6**)  Supplementary Data 6

Genes (232): ABCC3 ACP5 ADAM12 ADAM19 ADAMTS12 ADAMTS6 AFAP1 AKR1C3 ALCAM ALPK2 AMOTL2 ANGPT1 ANTXR2 AOX1 AP1S2 APOE APOLD1 ARHGEF28 ARL4C ASAH1 ATP8B1 AXL BASP1 BCL2A1 BDNF BEST1 BIRC7 BMAL2 CA14 CABLES1 CAPN3 CAV1 CCBE1 CCDC80 CCL2 CCN1 CDH13 CDH2 CEACAM1 CFH CHCHD10 CHCHD6 CITED2 CLMP CLU CNN2 COL12A1 COL13A1 COL1A1 COL5A1 COL6A1 COL8A1 CPA4 CPVL CRIM1 CSF1 CYP27A1 DCT DDAH1 DIPK1B DKK3 DPYD DSE EDIL3 EDNRB EHD2 EPHA2 EPHB2 ERBB3 ERRFI1 ESM1 EXT1 F3 FBN1 FCRLA FGF5 FHL1 FLNC FMN1 FSCN1 FZD2 GALNT3 GAS6 GAS7 GBP1 GBP3 GJB1 GLIPR1 GLIS3 GPM6B GPR137B GPR143 GPR176 GPR39 GYG2 HECW2 HEG1 HES6 HPS4 HRH1 IGFBP6 IGSF3 IGSF8 IL16 IL6R IRF1 IRF4 ITGA11 ITGA2 ITGA5 ITGA9 ITGB1 IVNS1ABP KCNMA1 KRT18 KRT8 LAMA1 LIFR LMO7 LONRF1 LOX LOXL2 LPAR1 LRIG1 LTBP1 LTBP2 LZTS1 MAP1B MBP MCF2L MICAL1 MICAL2 MYEF2 MYLK NNMT NR4A1 NR4A3 NRG1 NRP1 NTM NTN4 OCA2 OSMR P2RX7 PAPPA PDE1C PDGFC PHACTR1 PIR PLAAT4 PLAU PLPP3 PLXNC1 PMEL PODXL PRDM7 PTGFR PXDN RAB27A RAB27B RAC2 RAP1GAP RENBP RGS4 RIGI RIN2 RND3 RNF144A RRAGD RRAS RRAS2 RUNX3 SCARB1 SDC4 SEMA6A SERPINB7 SERPINE1 SGK1 SHTN1 SLC14A1 SLC16A6 SLC19A2 SLC1A4 SLC24A5 SLC38A1 SLC45A2 SLC7A5 SLC9A7 SLIT2 SMAGP SMURF2 SNCA SORT1 SOX6 SOX9 SPEG SPOCK1 SQOR SRPX2 ST3GAL6 ST6GALNAC3 STC2 STK32A TBC1D16 TBC1D7 TCF4 TFPI TGFBI TGFBR2 TGM2 THSD4 TLE4 TMEM158 TMEM200A TNFAIP2 TNFRSF14 TPBG TPM1 TRIM2 TRIM63 TRPM1 TSPAN10 TSPAN5 TYR VCAN VEGFC VGLL3 WDR91 WNT5A WNT5B ZFYVE16 ZNF704
Column: 41467_2022_31510_MOESM7_ESM.csv--Supplementary_Data_4_Random_Forest_MCS_classifier_model-retained_genes
Caption: in Supplementary Fig. 2c; retained genes in the final model shown in Supplementary Data **4**  Supplementary Data 4

Paper: PMC9271073
